Source: Rummagene, which extracts columns of genes from supplementary tables. Genes are given as human symbols even where the study used another organism, and not in the table's order.

Genes (40): C4BPB, CD36, CD40LG, CD59, ENTPD1, F10, F12, F13A1, F13B, F2, F2R, F2RL2, F2RL3, F5, F7, F8, F9, GGCX, GNA12, GNAQ, GP1BA, GP9, HNF4A, ITGA2, ITGB3, KNG1, L3MBTL4, LMAN1, MMRN1, PF4, PLAT, PLG, PROC, PROS1, SERPINE1, TFPI, THBD, TMPRSS6, VWF, WAS
Column: 12672_2025_1838_MOESM1_ESM.xlsx-Sheet1-14_PANoptosis-related_genes_PRGs

Paper: PMC11759722
